Source: Rummagene, which extracts columns of genes from supplementary tables. Genes are given as human symbols even where the study used another organism, and not in the table's order.

Genes (1712): A2ML1, A3GALT2, AATF, ABCA1, ABCG8, ABHD2, ABL1, ABLIM3, ACAA2, ACAD9, ACD, ACER3, ACKR3, ACMSD, ACOT13, ACOT4, ACSBG1, ACSL3, ACTG1, ACTN4, ACVRL1, ADAM9, ADAMTS1, ADAMTS13, ADAMTS18, ADAMTS7, ADAR, ADARB1, ADCY1, ADCY2, ADCY5, ADCY6, ADCY7, ADCYAP1R1, ADD1, ADD2, ADGRB1, ADGRB2, ADGRG3, ADH5, ADH7, ADIPOQ, ADM, ADNP, ADORA1, ADORA2B, ADORA3, ADRA2A, ADRA2B, ADRB2, ADSS2, AFG1L, AFM, AGAP3, AGPAT2, AGRP, AGT, AGTPBP1, AGTR1, AGTR2, AGXT2, AIF1, AIF1L, AKAP6, AKIRIN1, AKR1A1, AKR1B1, AKR1C4, AKT1, AKT2, ALDH18A1, ALDH1A2, ALDOA, ALPL, ALX1, AMELX, AMFR, AMIGO3, ANAPC15, ANAPC16, ANAPC5, ANGPT1, ANGPTL4, ANKRD13A, ANKRD17, ANKZF1, ANO6, ANXA2, AOPEP, AP2B1, AP2M1, APBA2, APH1A, APOA1, APOA2, APOA4, APOBEC3D, APOC1, APOD, APOE, APOH, APP, APPL1, AQP1, AQP5, AR, ARC, ARF1, ARFGEF1, ARG1, ARG2, ARHGAP33, ARHGAP42, ARHGEF16, ARHGEF7, ARID1A, ARID5B, ARL2BP, ARL3, ARL6, ARRB2, AS3MT, ASAH1, ASAH2, ASB6, ASB9, ASCC3, ASGR2, ASIC2, ASPA, ATAD5, ATF4, ATG2B, ATM, ATP1A1, ATP2A2, ATP2B4, ATP4B, ATP5F1B, ATP5MC2, ATP5PB, ATP6AP1, ATP6V0C, ATP7A, ATRIP, AURKB, AVIL, AVP, AVPR1A, B2M, B3GALT4, BAAT, BACE1, BAD, BAG1, BAG4, BANK1, BARHL2, BAX, BBS12, BBS4, BCAN, BCL10, BCL2L1, BCOR, BDNF, BECN1, BEST3, BET1L, BEX3, BHLHE40, BHLHE41, BIRC2, BLTP1, BMAL1, BMP10, BMP2, BMP4, BMP6, BMP7, BMPER, BMPR1A, BMPR2, BNIP3, BNIP3L, BOC, BRCA1, BRCA2, BRINP1, BST2, BTBD17, BTN2A2, BTN3A2, C12orf57, CA2, CABIN1, CACNA1D, CACNA1G, CACNA2D1, CACNA2D2, CACNB2, CACNG2, CACNG5, CADM1, CALCA, CAMK2B, CAMK2D, CAMKK2, CAPZA1, CARD11, CARM1, CARMIL1, CARTPT, CASP2, CASP3, CASQ2, CAT, CATSPERB, CAV1, CAV3, CBARP, CBFB, CBS, CCAR2, CCL19, CCL2, CCL26, CCN2, CCNA2, CCNE1, CCNI, CCR2, CCR3, CCR7, CCT2, CCT3, CCT4, CCT7, CD14, CD160, CD1D, CD200, CD274, CD2BP2, CD40LG, CD47, CD55, CD74, CD84, CDC42, CDC42EP2, CDCA5, CDH1, CDH20, CDHR3, CDK5R1, CDKL3, CDKN1A, CDKN2A, CDKN2D, CDON, CEACAM5, CEACAM8, CEBPA, CEL, CELF2, CELF3, CELF4, CELF6, CELSR3, CENPV, CENPX, CEP135, CERS1, CES3, CETN1, CFAP46, CFDP1, CFL1, CFTR, CGA, CGNL1, CHCHD10, CHCHD4, CHD5, CHIT1, CHMP1B, CHMP4B, CHN1, CHORDC1, CHP2, CHRM2, CHRNA3, CHRNA4, CHRNA6, CHRNB3, CHRNB4, CHRNE, CHTOP, CIB1, CISH, CITED1, CITED2, CKAP2, CKAP4, CLASP1, CLCF1, CLCNKA, CLDN18, CLEC10A, CLEC12B, CLEC4G, CLGN, CLIC4, CLIP3, CLN3, CLN5, CLN6, CLPX, CLU, CMA1, CMTM1, CMTM5, CMTR1, CNGA3, CNN1, CNN3, CNOT4, CNOT6, CNR1, CNTNAP2, COL11A1, COL1A1, COL3A1, COL5A1, COL5A2, COL6A2, COMT, CORO1A, COXFA4, CPB2, CPEB3, CPLX4, CREB1, CREBBP, CREBRF, CRH, CRHBP, CRHR1, CRHR2, CRK, CROCC, CRTAM, CRYZL2P-SEC16B, CSF1, CSF3, CSH1, CSHL1, CSK, CSNK1D, CSNK1G3, CSNK2A2, CSNK2B, CTC1, CTNNA1, CTNNA2, CTNNB1, CTNS, CTPS2, CUL3, CX3CL1, CXADR, CXCL13, CXCL8, CXCR5, CYB5R3, CYBA, CYBB, CYP11B1, CYP11B2, CYP19A1, CYP26B1, CYP2B6, CYP2C19, CYP2E1, CYP2F1, CYP2R1, CYP4F11, D2HGDH, DAB2IP, DAPK3, DAZ1, DBF4, DBH, DBN1, DCLRE1C, DCP2, DCT, DDO, DDT, DDX17, DDX39B, DDX3X, DDX5, DECR2, DEDD2, DEFB132, DENND6A, DEPDC5, DGKI, DGKQ, DHX9, DICER1, DIS3, DKK3, DLD, DLG1, DLL1, DLX1, DLX2, DMBT1, DMC1, DMD, DMPK, DMRT2, DMRTA2, DMRTC2, DMTN, DNA2, DNAJA3, DNAJB8, DNMT3B, DNMT3L, DPEP1, DPH3, DPP10, DPP4, DPYSL2, DPYSL3, DRD1, DRD2, DRD3, DSCC1, DSG1, DSP, DTX1, DUSP1, DUSP10, DUSP18, DUSP26, DVL2, DVL3, DXO, DYDC2, DYNC1H1, DYNC1LI1, DYRK1A, E2F1, E2F4, ECE1, ECM1, ECT2, EDN3, EFNA5, EGF, EGFR, EGR1, EGR3, EHHADH, EIF2AK2, EIF2AK3, EIF2B4, EIF4E, EIF4E3, EIF4G2, EIF6, ELL3, ELOVL3, ELP3, EMB, EMILIN1, EMX1, EMX2, ENG, ENPEP, ENPP1, ENTPD4, ENTR1, EP300, EPHA2, EPHA4, EPHB1, EPHB2, EPN1, ERCC1, ERCC4, ERCC6, ERLIN1, ERN1, ERP29, ESPNL, ESRRA, ESYT3, ETV5, EXOSC6, EXT1, EYA3, EZH2, EZR, F2, F2R, F2RL1, F3, FABP5, FABP7, FADD, FAIM2, FAM3D, FAS, FBLN1, FBN1, FBXO32, FBXO7, FBXW8, FCER1G, FCER2, FCGR2B, FCHSD2, FDX1, FDXR, FER, FER1L5, FGB, FGF1, FGF10, FGF13, FGF2, FGF21, FGF8, FGFR1, FGFR2, FGFR3, FGG, FGR, FH, FIGNL1, FIGNL2, FIS1, FKBP1A, FLCN, FLI1, FLNC, FLRT1, FLT4, FMN1, FMO4, FMR1, FN1, FNIP1, FOXA1, FOXC1, FOXD1, FOXF1, FOXO3, FOXP3, FPGS, FTSJ3, FUT8, FXN, FYN, FZD10, FZD9, G6PD, GAB1, GABPA, GABRA2, GABRA4, GABRR1, GAD2, GAL, GALC, GAMT, GANC, GAPDH, GAPT, GATA2, GATA3, GATA4, GATM, GBP5, GBX2, GCH1, GCK, GCLC, GCSAM, GDF2, GDF3, GDI1, GDNF, GDPD5, GEM, GEMIN6, GEN1, GFI1, GFRA3, GFRAL, GHRHR, GIPC1, GIPR, GJA5, GLA, GLI2, GLI3, GLIS2, GLMN, GLRA2, GLUD1, GML, GNAQ, GNAS, GNAT1, GNB3, GOLGA4, GOLGB1, GORASP1, GPC2, GPC4, GPD1L, GPER1, GPI, GPM6B, GPNMB, GPR143, GPR183, GPR61, GPRC5A, GPS2, GPSM1, GPSM2, GPX1, GREM1, GRHL2, GRHL3, GRIK5, GRIN1, GRIN2C, GRIN3A, GRIN3B, GRIP1, GRM3, GRM4, GRN, GRXCR1, GSK3A, GSK3B, GSR, GSTM2, GTF2A2, GTSF1, GUCA1B, GUCY2F, H1-4, H1-5, H2AX, H2BC12L, H2BC5, H4C2, H4C3, H4C5, HADH, HADHB, HAMP, HAP1, HARS2, HAS2, HAUS6, HAVCR2, HAX1, HBA1, HBD, HBG1, HCN1, HDAC1, HDAC2, HDAC5, HEG1, HELLS, HERC1, HES1, HES2, HES5, HEXB, HEY2, HIC1, HIF1A, HIPK2, HIVEP3, HK2, HLA-B, HLA-DMB, HLA-E, HLA-F, HLA-G, HLX, HMG20A, HMGA1, HMGB1, HMGB2, HMGB4, HMGCR, HMX2, HNRNPA1, HNRNPK, HNRNPU, HOMER2, HOXA11, HOXA9, HOXB3, HOXB5, HOXD10, HPGD, HPGDS, HPX, HRAS, HRG, HRH3, HSCB, HSD17B4, HSD17B8, HSF1, HSF2, HSP90AB1, HSPA13, HSPA1A, HSPA1B, HSPA1L, HSPA2, HSPA4L, HSPA5, HSPA8, HSPB8, HSPD1, HSPG2, HTATIP2, HTR1B, HTR2B, HTR3A, HTT, HYAL2, ICAM1, ICOSLG, ID2, ID4, IDE, IDH2, IDO1, IDO2, IFI6, IFNA2, IFNA21, IFNA5, IFNAR2, IFT20, IFT27, IGF1, IGF2R, IHH, IK, IKBKB, IL10, IL10RB, IL12A, IL12B, IL13, IL13RA2, IL17F, IL18, IL18R1, IL1B, IL1R1, IL20RA, IL23A, IL23R, IL27RA, IL2RA, IL31RA, IL36RN, IL5, IL6, IL6R, ILK, INA, INHBA, INHBB, INPP5D, INPP5K, INPPL1, INS, INSIG2, INTS3, INTS6, IQGAP2, IRAK3, IRF5, ISCU, ISL1, ITFG2, ITGA2, ITGA2B, ITGAM, ITGAV, ITGB4, ITGB6, ITPKB, JAG1, JAGN1, JAK2, JAK3, JDP2, JMJD6, JMJD8, JPH1, JPH2, JSRP1, JUND, JUP, KANK4, KARS1, KAT2A, KATNB1, KCNA1, KCNA5, KCNC1, KCNH2, KCNH8, KCNJ5, KCNMB3, KDM3A, KDM4D, KDM5A, KDM6A, KEL, KHDRBS1, KHK, KIF13A, KIF14, KIF2A, KIF4B, KITLG, KLF1, KLF13, KLF4, KLF5, KLHL10, KLHL20, KLK8, KMT2A, KMT5A, KPNA1, KPNA3, KRI1, KRT18, KRT73, KRT8, KRT84, LAMA5, LAMB1, LAPTM4B, LAT, LBH, LBX1, LCN1, LDLR, LEF1, LEFTY2, LELP1, LEP, LEPR, LFNG, LGR4, LHX1, LILRA2, LILRB1, LILRB2, LIMK1, LIPG, LMOD1, LMTK2, LOXL3, LOXL4, LPAR1, LRP1, LRP2, LRPAP1, LRRC55, LRRK2, LSM14A, LSM14B, LTA, LYAR, LYN, LYPLA1, MAD2L2, MAF1, MAL, MALRD1, MAOB, MAP1S, MAP2K1, MAP2K4, MAP2K5, MAP3K5, MAP3K7, MAP4K4, MAPK14, MAPK6, MAPK7, MAPK8IP1, MAPKBP1, MAPRE1, MAPRE2, MAPT, MARS2, MAT1A, MATN2, MATN3, MAU2, MAVS, MBD5, MBNL1, MBTPS1, MCF2L2, MCM3, MCPH1, MDM4, MED1, MED28, MEF2C, MEFV, MEGF11, MEGF8, MEIOC, MESP1, METAP2, MGAT4D, MGMT, MIA3, MID2, MINAR1, MIPEP, MIXL1, MKKS, MME, MMP14, MMP25, MNAT1, MOAP1, MORC3, MORF4L1, MOS, MPC2, MPHOSPH8, MRM3, MRPL39, MRPL4, MRPL53, MRPL54, MRPL58, MRPS10, MSH2, MSH3, MSH6, MSN, MT-CYB, MT-ND6, MT1B, MT3, MTCL1, MTERF3, MTERF4, MTOR, MTTP, MUC1, MUL1, MUS81, MVK, MYADM, MYB, MYBPC1, MYBPC3, MYF6, MYH10, MYH3, MYH6, MYL12A, MYLK3, MYO18A, MYOCD, MYOG, MYOZ1, MYRF, MYRIP, MYT1L, NAA10, NAA80, NAF1, NAIF1, NAP1L5, NBL1, NCDN, NCK1, NCKAP1, NCKAP1L, NCOA6, NCOA7, NDE1, NDEL1, NDN, NDUFA10, NDUFA13, NDUFAF1, NDUFS2, NDUFS4, NECTIN2, NEDD4L, NEDD9, NEK6, NEK9, NELFCD, NEURL1, NF2, NFASC, NFATC2, NFATC4, NFKB1, NFKBID, NGEF, NISCH, NKAP, NKX2-2, NKX2-5, NKX6-1, NLGN1, NLGN2, NLRC5, NLRP1, NLRP10, NLRP12, NLRP3, NME1, NME8, NNT, NOC2L, NOG, NOP10, NOS1AP, NOS2, NOTCH1, NOX1, NPC1, NPC2, NPNT, NPSR1, NPTN, NQO1, NR0B1, NR1D1, NR1H2, NR1H4, NR3C1, NR4A3, NRARP, NRP1, NRROS, NSDHL, NSFL1C, NT5C1A, NT5C1B, NTF3, NTF4, NTMT2, NTSR1, NUDT21, NUDT3, NUDT9, NUMA1, NUP133, NUP54, NUP62, NUP98, NVL, OAS3, OGA, OGDH, OGG1, OLFM1, OPN1LW, OPRK1, OPRL1, OPRPN, OR13F1, OR2AJ1, OR2T10, OR4B1, OR4L1, OR56A1, ORC1, ORMDL1, OS9, OSR1, OSTN, OTUD7B, OXCT1, OXT, P2RX3, P2RX4, P2RX7, P2RY12, P2RY6, P2RY8, PADI4, PAGR1, PAK1, PAK2, PANO1, PAQR3, PARD3, PARK7, PARP1, PARP10, PARP6, PATZ1, PAX2, PAX6, PAX8, PAX9, PAXIP1, PBX1, PCDH12, PCSK4, PCSK5, PDCD10, PDCD1LG2, PDCD4, PDCD5, PDE12, PDE4B, PDGFA, PDGFRA, PDILT, PDPK1, PDPN, PDX1, PDZD8, PELI1, PELO, PEMT, PES1, PFAS, PFN1, PFN4, PGM1, PHB2, PHETA2, PHF19, PHKA1, PICK1, PID1, PIDD1, PIGH, PIGR, PIK3AP1, PIK3CA, PIK3CD, PIK3CG, PIK3R1, PIK3R6, PIM1, PIN1, PINK1, PIP5K1A, PIP5K1C, PIWIL4, PKD1L2, PKIG, PKP3, PLA2G4C, PLA2G4D, PLA2G6, PLA2R1, PLAAT4, PLCD1, PLCE1, PLD4, PLEK, PLEKHB1, PLG, PLIN5, PLK2, PLN, PLPP4, PLSCR1, PLXNA4, PLXNB3, PLXND1, PM20D1, PML, PNKP, PNPO, POGLUT1, POGLUT3, POLD4, POLK, POLR1E, POLR2D, POLR2E, POLR2H, POLR2L, POLR3C, POMC, POMZP3, PON3, POR, POSTN, PPARD, PPARG, PPARGC1A, PPEF2, PPIAL4C, PPM1A, PPP1CA, PPP1R10, PPP1R1B, PPP1R2, PPP1R3D, PPP2R3B, PPP6R3, PRAM1, PRDM1, PRDM5, PRDX2, PRELID1, PRELP, PRKAA1, PRKACB, PRKACG, PRKCE, PRKCQ, PRKCZ, PRKD1, PRKD2, PRKDC, PRKN, PRKRA, PRMT1, PRND, PROCR, PROX1, PRXL2C, PSEN1, PSMB1, PSMB10, PSMB11, PSMB5, PSMB7, PSMC1, PSMC2, PSMC3, PSMD2, PSMD4, PSMD8, PSME4, PTAFR, PTBP3, PTCH1, PTEN, PTGS2, PTH, PTK2B, PTN, PTPDC1, PTPN1, PTPN11, PTPN22, PTX3, PVR, PYCARD, PYCR1, PYHIN1, RAB10, RAB11B, RAB21, RAB27A, RAB34, RAB38, RAB3A, RAB3GAP2, RAB5A, RAC1, RAC3, RACK1, RAD21, RAET1G, RAG1, RALB, RAMP3, RAN, RANGRF, RAP1A, RAP1B, RAP1GAP2, RAPGEF3, RARB, RASD2, RBM15B, RBM4, RBPJ, RD3, RDH10, RDH5, RELA, RELN, RFC1, RFC5, RFTN1, RGN, RGS14, RGS2, RGS9, RHAG, RHOA, RHOB, RHOG, RHOQ, RHOV, RIOK2, RIOK3, RIPK2, RIPPLY1, RNASE1, RNASEH1, RNF10, RNF128, RNF139, RNF144B, RNF146, RNF168, RNF31, RNF8, ROBO1, ROR2, RORA, RP1, RPA2, RPGR, RPL15, RPL21, RPL23, RPL26, RPL3, RPL30, RPL34, RPL5, RPS3, RPS5, RPTOR, RREB1, RS1, RSF1, RUFY3, RUVBL2, RYK, RYR3, SAA4, SACK1D, SACM1L, SAG, SASH1, SASH3, SATL1, SCGB3A2, SCIN, SCN3B, SCO1, SCP2, SCRIB, SCRT2, SCX, SDCCAG8, SEC14L2, SEC23IP, SEMA3A, SEMA3C, SEMA3G, SEMA4A, SEMA4B, SEMA4D, SEMA6B, SEMA7A, SEMG1, SERINC3, SERPINB9, SERPINH1, SETD2, SETDB1, SEZ6, SF3A2, SFN, SFRP1, SFTPA1, SGO2, SH3BP1, SH3GLB1, SH3PXD2B, SHANK1, SHANK2, SHOC1, SIDT2, SIK1, SIK2, SIN3A, SIRPA, SIRPB1, SIRT1, SIX4, SIX5, SKA3, SKI, SLAMF8, SLBP, SLC12A7, SLC12A8, SLC17A3, SLC22A17, SLC22A4, SLC25A12, SLC25A17, SLC25A25, SLC25A4, SLC25A6, SLC26A5, SLC26A8, SLC27A4, SLC2A1, SLC30A10, SLC35C1, SLC38A2, SLC51B, SLC6A19, SLC6A3, SLC6A4, SLC6A9, SLC9A6, SLF2, SMAD3, SMAD6, SMARCA4, SMARCB1, SMG1, SMG5, SMG6, SMPD4, SMURF1, SNAPIN, SNCA, SNCB, SNW1, SNX18, SOAT1, SOCS6, SOD1, SOD2, SOX4, SOX6, SPAG16, SPAG5, SPATA22, SPATA46, SPG11, SPINK5, SPN, SPPL2A, SPPL3, SPRED1, SPRR2E, SPTA1, SPTBN4, SRC, SREBF1, SREBF2, SRF, SRP9, SRPK3, SRPRB, SRSF7, SS18L1, SSTR3, SSTR4, SSX2IP, ST3GAL3, STAC, STAG2, STAM2, STC1, STK25, STK38, STMN1, STMN2, STOX1, STX1B, STX2, STX4, STXBP3, STXBP4, SUCLG1, SUCO, SUFU, SUN2, SYCP1, SYDE1, SYK, SYNGAP1, SYNJ1, SYNPO, SYT1, SYT10, SYT17, SYT2, SYT3, TAB1, TAF1, TAL1, TANC1, TARDBP, TBC1D10A, TBC1D10C, TBC1D23, TBC1D3I, TBL2, TBX20, TBX3, TCF7L2, TCL1A, TDRD5, TEK, TENM4, TENT2, TERF2, TFAP2B, TFE3, TFEC, TGFB1, TGFBR2, THBS1, THG1L, THOC1, THY1, TIAM1, TICAM1, TIMELESS, TIMM17A, TIMM17B, TIMM50, TIMM8B, TIMP1, TIPE1, TLR3, TLR4, TLR6, TLR7, TMED2, TMEM107, TMEM131L, TMEM231, TMOD3, TNF, TNFRSF11A, TNFRSF13C, TNFRSF14, TNFSF10, TNFSF11, TNFSF13, TNKS, TNNI1, TNNI3, TNNI3K, TNR, TOE1, TOR1A, TP53, TP63, TP73, TPH1, TPM1, TRA2A, TRAF6, TRAIP, TRAK2, TRAP1, TRAPPC1, TRAPPC2L, TRDMT1, TREM2, TREX1, TRIAP1, TRIB2, TRIM11, TRIM2, TRIM36, TRIM44, TRIM5, TRIM58, TRIM6, TRIM71, TRIM72, TRPM4, TSG101, TSPAN14, TTBK2, TTC36, TUBB3, TUBB4A, TUBGCP3, TWF2, TWIST1, TXNRD3, TYROBP, TYRP1, U2AF2, UBB, UBE2E1, UBE2J1, UBE2V1, UBIAD1, UBXN2A, UBXN6, UGT1A1, UNC13B, UNG, UPF2, UPP1, USH2A, USP16, USP17L2, USP20, USP28, USP30, USP44, USP47, USP50, USP54, USP7, USP8, UTP14A, VAMP2, VANGL2, VAV3, VAX1, VDR, VEGFA, VIP, VMA22, VPS18, VPS33A, VPS37A, VPS4A, VSIR, WAPL, WASF3, WASHC5, WASL, WDPCP, WDR1, WDR19, WDR33, WDR73, WDR74, WFDC3, WFDC5, WFS1, WNK1, WNT1, WNT10B, WNT2, WNT3A, WNT5A, WNT7A, WNT7B, WRAP53, WWP1, XIAP, XKR4, XRCC5, XRCC6, YAP1, YTHDF2, YWHAB, YWHAH, YWHAQ, ZBTB16, ZBTB20, ZBTB7B, ZC3H3, ZFAND6, ZFP57, ZFYVE27, ZMPSTE24, ZNF423, ZNF430, ZNF683, ZSCAN4, ZW10
Column: bt-30-1-98-supple2.xlsx-GO_BP-Unnamed_49

Genes (1711): A3GALT2, ABCC8, ABCG5, ABHD16A, ABHD17A, ABHD17B, ABHD3, ABHD4, ABL1, ACACB, ACAT1, ACE, ACLY, ACO1, ACOT11, ACP5, ACSBG1, ACSL3, ACSL4, ACSL6, ACSM2A, ACSS1, ACSS3, ACTB, ACTC1, ACTN2, ACVR2A, ACVR2B, ACVRL1, ADAMTS1, ADAR, ADAT1, ADCY1, ADCY5, ADCY6, ADCY7, ADCY8, ADCYAP1, ADCYAP1R1, ADD1, ADD2, ADD3, ADGRG6, ADGRL1, ADIPOQ, ADM, ADORA1, ADORA2A, ADRA1B, ADRA1D, ADRA2A, ADRA2C, ADRB2, ADSS1, AFG3L2, AGER, AGO1, AGT, AGTR2, AHI1, AHR, AICDA, AIF1, AIM2, AKAP13, AKAP6, AKAP8L, AKR1C1, AKR1C3, AKR7A3, AKR7L, AKT1, AKT2, ALAD, ALDH18A1, ALDH6A1, ALDOB, ALG10B, ALK, ALOX12, ALS2, ALX3, AMBRA1, ANAPC10, ANAPC2, ANAPC5, ANKFY1, ANKRD2, ANKRD33, ANKS1A, ANO4, ANO6, ANO9, ANXA1, ANXA13, ANXA3, ANXA4, ANXA5, AP1AR, AP2M1, APBA1, APC, APEX1, APLF, APLN, APOA5, APOB, APOC1, APOE, APPL2, AQP3, AQP9, ARC, AREG, ARF4, ARF6, ARG1, ARG2, ARHGAP33, ARHGDIA, ARHGEF18, ARID1A, ARID3A, ARL6, ARRB1, ASB7, ASIC2, ASNSD1, ASPM, ATAD1, ATAD5, ATF1, ATF5, ATOX1, ATP13A2, ATP1A1, ATP1A2, ATP2B4, ATP5MC1, ATP6AP1, ATP6V0A2, ATP6V0A4, ATP6V0E1, ATP6V0E2, ATP6V1C1, ATP7A, AVP, AVPR1A, AVPR1B, AXIN2, B3GALNT1, B3GALT2, B3GAT1, B4GALNT1, B4GALT1, B4GAT1, BACE1, BAG5, BAG6, BAIAP2, BAK1, BARHL1, BAX, BBC3, BBS2, BBS4, BCAP31, BCL10, BCL11B, BCL2, BCL9, BCOR, BDNF, BECN1, BGLAP, BICDL1, BID, BIN1, BIRC3, BIRC5, BLM, BLOC1S1, BLOC1S4, BLVRA, BMP10, BMP4, BMP5, BMP7, BOK, BPGM, BRCA1, BRCA2, BRPF1, BTG3, BTK, BTN3A1, BUB1, BUB3, BUD23, C1QA, C1QTNF12, C7, CACNA2D1, CACNB3, CACNG4, CACNG5, CAD, CALM1, CALM2, CAMSAP1, CAPN2, CAPRIN1, CAPZA2, CAPZB, CARD8, CARM1, CASK, CASP3, CASP8, CAV1, CAV2, CCDC39, CCDC80, CCDC88A, CCK, CCL11, CCL2, CCL20, CCL3, CCN1, CCN3, CCNA2, CCNO, CCNY, CCR2, CCR3, CCR4, CCR7, CCR8, CCT2, CCT4, CCT5, CCT6A, CD1E, CD226, CD27, CD274, CD2AP, CD300A, CD36, CD3E, CD40, CD46, CD47, CD63, CDA, CDC23, CDC25B, CDC42, CDC42EP2, CDC73, CDCA5, CDH19, CDK5R2, CDKL3, CDKN1B, CDKN2A, CDY1B, CEACAM1, CEBPA, CEBPB, CEBPG, CECR2, CEL, CELF1, CELF5, CEND1, CENPA, CENPE, CENPQ, CENPV, CEP192, CEP89, CER1, CERS1, CFAP54, CFLAR, CFTR, CGAS, CGB3, CHAD, CHEK2, CHERP, CHI3L1, CHMP1B, CHMP2A, CHMP2B, CHMP4A, CHMP4C, CHMP6, CHMP7, CHN1, CHP1, CHRM1, CHRNA3, CHRNA4, CHRNA6, CHRNA7, CHRNB2, CHRNB4, CHST5, CHTF18, CIB1, CITED2, CKAP2, CLCF1, CLCNKB, CLDN17, CLDN4, CLEC10A, CLEC4M, CLEC6A, CLIC2, CLPTM1, CLRN1, CLTC, CMA1, CMPK1, CNOT6L, CNP, CNTNAP2, COL11A2, COL13A1, COL2A1, COL4A3, COL6A3, COL8A1, COLEC10, COLEC12, COMMD1, COMT, COPS5, COPS6, COPS8, CORO1A, COX4I1, CPLANE1, CPLX2, CPSF2, CRB2, CREB1, CREB3, CREBBP, CRH, CRHBP, CRHR1, CRIP1, CRK, CROCC, CROT, CRY2, CRYM, CSF1, CSF1R, CSH2, CSK, CSN2, CSNK1D, CSNK2A1, CSRNP1, CTCFL, CTLA4, CTNNA1, CTNNA2, CTNNA3, CTNNB1, CTNS, CTRB1, CTSA, CTSE, CTSK, CTSZ, CUL3, CUX2, CXCL10, CXCL13, CXCL16, CXCR2, CXCR5, CXCR6, CYFIP1, CYP11B2, CYP17A1, CYP1A1, CYP24A1, CYP2C19, CYP2C8, CYP2J2, CYP4F12, CYP4F8, CYSLTR1, DAAM2, DAB2IP, DACT2, DAD1, DAZL, DCBLD2, DCC, DCTN1, DCX, DDC, DDIT3, DDR1, DDRGK1, DDX20, DEAF1, DEFB1, DENND1B, DENND5A, DEPDC5, DFFA, DGAT2, DHFR, DHX30, DHX36, DHX58, DHX9, DIABLO, DIAPH1, DISC1, DISP1, DKK1, DLC1, DLG2, DLG4, DLL1, DLL3, DLST, DLX2, DLX5, DMPK, DMTN, DNAAF19, DNAJA1, DNAJA3, DNAJC19, DNAJC2, DNAJC3, DNM2, DNMT1, DNMT3A, DOCK11, DPEP1, DPPA3, DPY30, DPYSL3, DPYSL4, DRD1, DRD2, DRD3, DRD4, DSE, DSG1, DSG2, DTL, DTNBP1, DTX1, DTX3L, DUSP1, DUSP10, DUSP22, DUSP3, DYNC1H1, DYNLT2B, DZIP1, E2F1, E2F4, ECD, ECSCR, ECT2, EDA, EDN1, EDNRB, EEF1AKMT2, EEF1E1, EFEMP1, EFNA5, EFNB2, EFR3A, EGF, EGFR, EGR1, EIF2B2, EIF2S1, EIF4EBP1, ELANE, ELAVL1, ELFN1, ELN, ELOVL4, EMB, ENDOG, ENOPH1, ENPEP, EPHA2, EPHA3, EPHA4, EPHB2, EPHB3, EPHX2, EPO, EPS15, ERBB2, ERBIN, ERC2, ERCC1, ERCC2, ERCC6, ERFE, ERGIC2, ERLIN1, ERO1A, ERRFI1, ERVH48-1, ESR1, ESRP1, EVI2B, EXD1, EXOSC3, EXOSC6, EYA1, EYA2, EZH1, F2, F2R, F2RL2, F2RL3, F7, FABP4, FADD, FADS1, FAM107A, FAM20C, FANCB, FANCC, FAP, FAT4, FBLL1, FBN2, FBXL2, FBXO22, FBXO4, FBXO43, FBXO7, FBXW7, FBXW8, FCGR1A, FCGR2B, FDX2, FER, FES, FFAR4, FGF12, FGF2, FGF21, FGF22, FGF4, FGF8, FGFR1, FGFR2, FGG, FGR, FKBP1B, FKBP4, FKBP6, FLCN, FLT3LG, FLVCR1, FMN1, FNTA, FOLR2, FOSL2, FOXC1, FOXF1, FOXJ1, FOXN4, FOXO3, FOXP2, FPR2, FRS2, FRZB, FSCN1, FTHL17, FUS, FXN, FYN, FZD9, GABARAP, GABARAPL1, GABARAPL2, GABRA1, GABRA3, GABRA5, GABRR2, GAD1, GADD45A, GAK, GAL, GAMT, GAP43, GAS6, GATA1, GATA3, GATA6, GATAD2A, GBP6, GCAT, GDA, GDF10, GDF2, GDF6, GDI1, GEMIN2, GFAP, GFPT1, GGCT, GGPS1, GGTA1, GGTLC2, GH1, GHRL, GHSR, GIPR, GJA5, GJB2, GK, GLG1, GLI3, GLMN, GLRB, GLUL, GNA13, GNAS, GNAT1, GNG4, GNLY, GOLGA8G, GOLPH3, GPAM, GPC4, GPCPD1, GPER1, GPI, GPLD1, GPNMB, GPR183, GPR83, GPRC5A, GRAP, GREM1, GRIN1, GRIN2A, GRIN2D, GRM1, GRM4, GRN, GRSF1, GSC, GSK3A, GSK3B, GSN, GSPT2, GSTA1, GTF2B, GTPBP4, GUCY2D, GUCY2F, H1-5, H2BC1, H2BC3, H3C15, H4C13, H4C5, H4C8, HADH, HAMP, HAND2, HAP1, HAVCR2, HAX1, HBA1, HBA2, HBE1, HBEGF, HBG2, HBS1L, HCN1, HDAC1, HDAC10, HDAC2, HDAC3, HES1, HFE, HGF, HHLA2, HIBADH, HIBCH, HIF1A, HIP1R, HIPK1, HIPK2, HK3, HLA-C, HLA-DOA, HLA-G, HMGA1, HMGB1, HMGB2, HMX2, HNRNPF, HOGA1, HOXA1, HOXA3, HOXA5, HOXA9, HOXB13, HOXB4, HOXB6, HOXB9, HOXC10, HPGD, HPSE, HSD3B1, HSF1, HSF4, HSP90B1, HSPA1B, HSPA9, HSPB1, HSPE1, HSPG2, HTR1B, HTR2B, HTR5A, HTRA1, HTRA2, HYOU1, ICAM1, ICE1, IDE, IDH1, IDO1, IFIT5, IFITM3, IFNA2, IFNA4, IFNA6, IFNB1, IFT122, IFT20, IFT27, IFT70A, IFT80, IGBP1, IGF1, IGF1R, IGF2, IGFBP1, IGSF9B, IHH, IK, IKBKG, IKZF3, IL10, IL11, IL12A, IL12B, IL12RB1, IL1B, IL1R2, IL1RN, IL2, IL22RA2, IL23A, IL23R, IL24, IL27, IL36B, IL36R, IL4, IL6, IL6R, IL6ST, ILK, IMMP1L, IMPACT, IMPDH2, INHBA, INHBB, INPP5D, INPP5F, INPP5J, INPP5K, INS, INSR, IP6K3, IQGAP1, IQGAP2, IRAK3, IREB2, IRF4, IRF7, IRS2, ISL1, ISY1, ITCH, ITGA2, ITGA4, ITGB1, ITGB1BP1, ITGB3, ITGB5, ITGB7, IVL, JAG2, JAK3, JAKMIP1, JHY, JPH2, KANK1, KAT2A, KAT5, KAT6B, KCNB1, KCNC4, KCNE2, KCNH2, KCNJ2, KCNJ8, KCNMA1, KCNMB3, KCNMB4, KCNN4, KCNRG, KDM3A, KDM6B, KIF11, KIF18B, KIF3A, KIF5B, KIR2DL4, KITLG, KLF1, KLF10, KLF2, KLF4, KMT2A, KMT2D, KMT2E, KPNA1, KPNA4, KPNB1, KRT18, KRT71, KRT76, KRT84, KRT9, KRTAP8-1, LAG3, LAMA5, LAMP1, LARP1, LARP4, LAX1, LBP, LCA5, LCAT, LCK, LEMD2, LEO1, LEP, LEPR, LEPROTL1, LGALS3, LGMN, LGR4, LGR6, LHCGR, LIAS, LIF, LILRB4, LIMCH1, LINGO2, LIPA, LIX1, LLGL1, LMAN1, LOC102724197, LONP2, LOXL3, LPAR1, LPIN1, LRP1, LRP2, LRP6, LRRC15, LRRC49, LRRK1, LRRK2, LRRN4, LRRTM3, LTA4H, LTBP1, LTF, LYPLA2, LYST, LYZ, MACROD2, MAD1L1, MAD2L2, MADD, MAEL, MAFB, MAG, MAML2, MAOB, MAP1S, MAP2K1, MAP2K2, MAP2K3, MAP2K4, MAP2K5, MAP4, MAP9, MAPK14, MAPKAPK2, MAPT, MARVELD2, MATN3, MAVS, MBL2, MBP, MC3R, MCAT, MCM4, MCMBP, MCTP1, MDFIC, MECOM, MECP2, MEGF8, MET, METTL21C, MFHAS1, MFN2, MFNG, MGAT5B, MIB1, MID1IP1, MIEF2, MIF, MLH1, MLKL, MLLT3, MLXIPL, MMP15, MMP3, MNS1, MOXD1, MPL, MPP2, MPV17L, MRE11, MRPL54, MRPS16, MRPS21, MRPS22, MRPS7, MSH2, MSTN, MT-ND1, MT1E, MTF2, MTM1, MTOR, MTREX, MTRR, MUC20, MUC5B, MYB, MYBL2, MYBPC2, MYC, MYH10, MYH6, MYH7, MYLK, MYO6, MYO9A, MYOCD, MYOD1, MYOG, MYOM3, MYOZ1, NAT10, NCAPH, NCBP2, NCF2, NCKAP1, NCOA3, NCOR1, NCSTN, NDFIP1, NDN, NDST1, NDUFA1, NDUFAB1, NDUFAF1, NDUFB11, NDUFS3, NDUFS8, NECTIN1, NECTIN2, NEDD1, NEDD4, NEK2, NEK3, NEK6, NELL1, NEO1, NETO1, NETO2, NEU3, NEUROG1, NF1, NFASC, NFATC3, NFE2L2, NFIC, NFKB1, NFKBID, NHP2, NINL, NKAP, NKX1-1, NKX2-3, NKX2-5, NKX3-1, NKX6-1, NKX6-2, NLGN1, NLGN2, NLGN3, NLRP1, NLRP3, NLRP6, NMB, NME1, NME2, NMNAT1, NMNAT3, NOC2L, NOCT, NOD1, NOG, NOS1AP, NOS3, NOTCH1, NOX1, NOX4, NPAS2, NPM2, NPNT, NPRL2, NPY5R, NR0B1, NR5A2, NRBP2, NREP, NRG1, NRG3, NRP2, NRROS, NRXN1, NSD1, NSD2, NSMCE2, NTF3, NTRK1, NTSR1, NUDT11, NUDT17, NUP107, NUP188, NUP205, NUP35, NUP50, NUP85, NWD1, NXT1, OBSL1, OGDH, OGFR, OLFM1, OPA1, OPN1LW, OPN1SW, OPRM1, OR11H6, OR14L1, OR2T4, OR52M1, OR56A5, ORC3, ORMDL3, OS9, OSCAR, OTC, OTOP1, OTUD7A, OXA1L, OXTR, P2RX1, P2RX3, P2RX4, P2RX7, P2RY1, P2RY10, PABPC1, PADI2, PAEP, PAFAH1B1, PAK1, PAK2, PAK4, PALM, PAN3, PANX1, PANX3, PAQR7, PARD6G, PARK7, PARN, PASK, PAWR, PAX2, PBRM1, PCDH17, PCGF2, PCID2, PDCD10, PDE4D, PDGFA, PDGFB, PDGFD, PDPK1, PDPN, PDSS1, PDZD7, PDZK1, PECAM1, PEF1, PEG10, PELO, PER2, PER3, PEX16, PEX19, PF4, PFN1, PFN2, PFN3, PGF, PGM2, PGP, PHF19, PHKA2, PHKG1, PIAS1, PIAS3, PIAS4, PIBF1, PIK3C3, PIK3CB, PIK3IP1, PIK3R1, PIK3R6, PIKFYVE, PINK1, PINX1, PIP, PIP5K1A, PIP5K1B, PISD, PKD1L2, PKD2, PKD2L2, PKIG, PKN1, PKP2, PLA2G10, PLA2G1B, PLA2G2D, PLA2G3, PLAUR, PLCB1, PLCL1, PLEKHA1, PLIN5, PLK4, PLK5, PLOD3, PLPPR5, PLSCR1, PLXND1, PML, PMM1, POC1A, POF1B, POLD1, POLN, POLR1B, POLR2A, POLR2E, POLR2F, POLR2K, POLR3GL, POU4F1, POU4F2, POU5F1, PPARD, PPARG, PPARGC1B, PPAT, PPIAL4F, PPIB, PPP1CB, PPP1CC, PPP1R15A, PPP1R16B, PPP1R37, PPP1R3A, PPP2CA, PPP2R3A, PPP3CB, PPP4R3B, PPP5C, PPP6R1, PRAMEF27, PRDM9, PRDX4, PRF1, PRG3, PRICKLE1, PRIMPOL, PRKAA2, PRKAG2, PRKAR1A, PRKCB, PRKCD, PRKCZ, PRKN, PRMT1, PROK2, PROM1, PRRX1, PSMB11, PSMB2, PSMB6, PSMB8, PSMC1, PSMC2, PSMC3, PSMC4, PSMD3, PSMD5, PSMD9, PSME4, PTCH1, PTEN, PTGS2, PTH, PTK2, PTK2B, PTN, PTPN2, PTPN22, PTPN6, PTPN9, PTPRD, PTPRO, PTTG2, PXDNL, PYCARD, PYGO1, RAB10, RAB11FIP3, RAB11FIP5, RAB1A, RAB22A, RAB23, RAB27A, RAB3A, RAB3B, RAB3GAP1, RAB40B, RAB7B, RAC2, RAD21L1, RAET1E, RAET1G, RAG1, RAG2, RALBP1, RANBP2, RANGAP1, RAP1A, RAP1B, RAPGEF2, RARA, RARG, RASGRF1, RASGRP4, RASL10B, RB1, RBCK1, RBP4, RBPJ, RC3H2, RCC1, RDH10, RDH8, REG1A, REG3G, RELA, RELN, REST, RET, RETREG1, REXO4, RFC1, RFK, RFX3, RGCC, RGPD4, RGS2, RGS4, RHEB, RHOA, RHOBTB3, RHOG, RHOT1, RICTOR, RIOK3, RIPK1, RIPK2, RIPK3, RNASE2, RNASEL, RNF121, RNF180, RNF20, RNF8, ROBO2, RORC, RP1, RPA1, RPA3, RPGRIP1L, RPL17, RPL22, RPL30, RPL35A, RPL39, RPL39L, RPL4, RPS10, RPS19, RPS27L, RPS3, RPSA, RRAGA, RRAGD, RRH, RSPO2, RTN4, RTN4R, RUFY3, RUNX1, RUVBL2, RXRA, RXYLT1, SAG, SAMHD1, SASH3, SATB2, SCARB1, SCX, SDCBP, SEC31A, SELENOK, SELENON, SELENOT, SEMA3A, SEMA3C, SEMA4D, SEMA4F, SEMA6A, SERP1, SERPINA1, SERPINB7, SERPINE2, SERPING1, SESN1, SET, SETD2, SETX, SFN, SFPQ, SFSWAP, SGO1, SGPL1, SH2B1, SH3BP5, SHANK1, SHANK3, SHH, SIK1, SIN3A, SIRT1, SIX1, SIX4, SKOR1, SKP2, SLAMF1, SLC13A4, SLC17A7, SLC25A19, SLC25A25, SLC25A27, SLC25A37, SLC25A5, SLC26A8, SLC27A2, SLC27A3, SLC2A4, SLC2A8, SLC30A2, SLC30A8, SLC34A1, SLC35D3, SLC35E3, SLC38A3, SLC38A6, SLC5A8, SLC6A18, SLC7A1, SLC9A1, SLC9A6, SLC9A8, SLCO2B1, SLIT2, SLITRK1, SLITRK5, SLN, SLX4, SMAD1, SMAD3, SMAD4, SMAD7, SMARCC1, SMARCD3, SMG5, SMIM14, SMN1, SMO, SMPD3, SNAI2, SNAP47, SNAPC1, SNAPIN, SNCA, SNF8, SNX27, SNX5, SOCS1, SOCS5, SOD1, SORBS1, SOX17, SOX18, SOX30, SOX4, SOX9, SP1, SP100, SPART, SPAST, SPATA2, SPESP1, SPINK13, SPINT2, SPO11, SPON2, SPRED2, SPRR2F, SPTAN1, SQOR, SRARP, SRC, SREBF2, SRI, SRP19, SRRM1, SRSF12, SRSF9, SSTR4, ST6GAL1, STAB2, STAC2, STAT5B, STC2, STIM1, STMN1, STMN2, STON2, STRAP, STRN3, STUB1, STX5, STXBP1, SUCLA2, SUCO, SUFU, SULF1, SUMO1, SUPT20HL2, SUPT5H, SURF6, SVIP, SYF2, SYK, SYNGAP1, SYNGR1, SYNJ2, SYNRG, SYT1, SYT2, SYT5, SYT9, TAB3, TAC1, TADA2A, TAF9B, TAGAP, TANC1, TBC1D14, TBK1, TBP, TBX1, TBX21, TBXA2R, TBXT, TCAP, TDRD9, TEK, TENM4, TENT4A, TERT, TESK2, TEX101, TEX15, TFDP1, TFG, TGFA, TGFB1, TGFBR1, TGFBR2, TGOLN2, THOC1, THOC6, THY1, TICAM1, TICRR, TIFAB, TIRAP, TKFC, TLK2, TLR4, TLR6, TLR8, TLR9, TMBIM1, TMED6, TMEM178A, TMEM64, TMOD1, TMOD2, TMOD4, TMSB15A, TNF, TNFRSF1A, TNFRSF1B, TNFRSF4, TNFSF4, TNK1, TNNT1, TNNT2, TNR, TOMM40, TP53, TP53BP1, TP53BP2, TPCN2, TPH2, TPPP, TRA2A, TRARG1, TRH, TRIAP1, TRIB2, TRIM15, TRIM32, TRIM37, TRIM58, TRIP12, TRIP4, TRMT1, TRMT61B, TRNP1, TRPC4, TRPM4, TRPV5, TSC1, TSLP, TSPYL2, TTBK2, TTC23L, TTK, TUBGCP6, TULP3, TYMS, TYRO3, TYSND1, UBE2J2, UBE2L5, UBXN2B, UCN, UCP2, UFD1, UFL1, UGDH, UNC13A, UNC13C, UPRT, UROD, USP10, USP17L2, USP19, USP33, USP39, VAMP8, VEGFA, VEZF1, VPS37B, VSTM5, WASF3, WDR1, WDR36, WDR91, WEE2, WFDC10A, WFDC12, WFIKKN1, WFIKKN2, WHAMM, WNK1, WNK4, WNT1, WNT2, WNT4, WNT5A, WNT7A, WT1, WTIP, WWC1, WWP2, XBP1, XCL2, XIAP, XPO1, XRCC5, XYLT1, YAP1, YOD1, YTHDF3, YWHAB, YWHAE, YWHAQ, YWHAZ, ZAP70, ZBTB46, ZBTB7B, ZC3H12A, ZC3H13, ZDHHC21, ZFP36, ZKSCAN3, ZMPSTE24, ZMYND8, ZP4
Column: bt-30-1-98-supple2.xlsx-GO_BP-Unnamed_50

Paper: PMC8724844 (part 28 of 138)
